Paper: PMC11150407 (part 24 of 37)
Gene lists read by software from the paper's tables and supplementary files (Rummagene). Names were converted to human gene symbols, whatever the organism studied; row order is not kept.

Column: 41467_2024_48953_MOESM6_ESM.xlsx-Table_S3-5-Unnamed_28
Genes (567): AARS1, ABAT, ABL1, ACADM, ACSS2, ACTB, ACY1, ADAMTS14, ADCY1, ADCY2, ADCY3, ADCY6, ADCY7, ADCY8, ADCY9, ADRA1D, ADRB1, ADRB2, AGPAT1, AGPAT5, AHR, AKAP3, AKT1, AKT2, AKT3, ALDOA, AP1M2, AP2M1, AP4B1, APOA1, AQP3, ARAF, ARF6, ARHGAP1, ARHGAP8, ARHGEF11, ARHGEF18, ARHGEF7, ARRB1, ARSB, ARSF, ATF2, ATP10A, ATP1A2, ATP6V0A1, ATP6V0A2, ATP6V0B, ATP6V0E1, B4GALT2, BAK1, BAMBI, BBC3, BIRC5, BRCA1, C7, CALML5, CAMK2B, CAMK2G, CAPN1, CAPN2, CAPN9, CARD11, CASP10, CASP8, CASP9, CBLB, CBLC, CCNC, CCND1, CCND2, CCND3, CCNH, CCR8, CCT5, CCT7, CD3E, CD79A, CD80, CD82, CD86, CD96, CDC23, CDH1, CDH2, CDKN1A, CEBPB, CENPN, CHAT, CHD4, CHN1, CHP1, CHP2, CHRM1, CHRNA7, CKS1B, CLDN1, CNOT6L, CNTN2, COL5A3, COL8A2, COX8C, CPA2, CR2, CREB3L3, CREB3L4, CREBBP, CRKL, CSF2, CSH1, CSNK1D, CSNK1E, CSTF1, CSTF3, CTBP1, CTNNA1, CTNND1, CUL1, CXCL1, CXCL8, CYP11A1, CYP1B1, CYP2A6, CYP2R1, CYP3A4, CYP3A7, CYP4X1, CYP51A1, DAPP1, DAXX, DBH, DCLRE1C, DDB2, DDO, DGKA, DIABLO, DNMT3L, DPYSL5, DST, DTX1, E2F1, E2F3, EDEM2, EFCAB13, EGFR, EGR1, EHHADH, EIF4G2, EIF5, ELAVL1, ELK1, ELOC, EP300, ERBB2, EXOSC2, F2, FADD, FANCE, FAR1, FASTK, FDFT1, FGF16, FGF17, FGF23, FGF4, FGF6, FLNB, FOXA1, FOXO1, FOXO3, FOXO4, FPR2, FRAT1, FRZB, FYB1, FYN, FZD1, FZD4, GABRR3, GADD45B, GBP1, GBP3, GBX2, GCNT4, GDI1, GGT5, GGT6, GJA10, GJA4, GLRX, GMPPA, GNA15, GNAI1, GNAL, GNAQ, GNAT1, GNAT3, GNB3, GNG11, GNG2, GNG3, GNG5, GNG7, GNGT1, GNGT2, GORASP1, GPC4, GRAP2, GRB10, GRB2, GRIN2A, GRK4, GRK5, GRK6, GRK7, GSK3B, GTF2A2, GTF2E2, GTF3C2, H1-2, H2AC14, H2AC18, H2AC20, H2AC4, H3C15, HAS2, HBD, HBP1, HCK, HDAC2, HEPH, HERC5, HES1, HGF, HK1, HK2, HLA-B, HLA-DMA, HLA-DOB, HLA-DPA1, HLA-DRA, HLA-G, HNF4A, HNRNPD, HRAS, HSD17B10, HSPG2, HTR2A, ID3, IDH1, IFNA1, IFNA13, IFNA14, IGSF8, IKBKG, IL1RAP, IL5RA, IL7R, ILK, IP6K2, IQGAP1, ITGA2B, ITGAV, ITGAX, ITGB1, ITGB4, ITPR1, ITSN1, JAK1, JAM2, JUNB, KCNG3, KCNV2, KDR, KEAP1, KHSRP, KIF22, KIF5B, KIFAP3, KLK3, KNG1, KPNA1, KPNA2, LAMA4, LAMC1, LAMC2, LAMP1, LCAT, LDHB, LDLR, LGALS1, LGMN, LOX, LPCAT1, MAGOH, MAP2K1, MAP2K2, MAP2K4, MAP2K7, MAP3K9, MAPK1, MAPK3, MAPK7, MAPK8, MAPKAP1, MAPKAPK2, MAPRE1, MBOAT2, MCF2L, MCM10, MCM3, MDH1, MED16, METTL6, MKNK2, MLST8, MOCOS, MT-ND1, MTMR7, MTOR, MTR, MUC2, MUCL1, MYB, MYC, MYH10, MYL9, NCAN, NCSTN, NDUFB6, NEURL1B, NFAT5, NFIX, NKX2-2, NMT2, NOD1, NOS1, NOS3, NOTCH1, NPFFR1, NPTX1, NR0B2, NR1I2, NR3C1, NRAS, NTF3, NTF4, NUP188, NUP205, NUP85, OR10C1, OR4N5, ORC2, ORC5, OXCT1, PAK1, PAK2, PAK3, PAM16, PARD3, PARD6A, PARD6G, PDE7A, PDHB, PDK2, PDPK1, PEA15, PEBP1, PGK1, PGK2, PGM1, PHKA1, PIGW, PIK3CD, PIK3R1, PIK3R3, PIK3R5, PIP4K2A, PIP4K2B, PIP4K2C, PLA2G1B, PLA2G4A, PLCE1, PLCG1, PLCZ1, PLD1, PLK1, PLXND1, PMEPA1, PNLIP, PNP, POLB, POLD2, POLD4, POLR2J, POLR2K, POLR2L, PPARG, PPARGC1A, PPBP, PPIE, PPP1R15A, PPP2CB, PPP2R1B, PPP3CA, PPP3CB, PRF1, PRKACA, PRKACB, PRKACG, PRKAR2B, PRKCA, PRKCD, PRKCG, PRKCH, PRKCI, PRKCQ, PRKG2, PRKX, PROK2, PROS1, PRR5L, PSAPL1, PSMB10, PSMB11, PSMD1, PSMD11, PSMD2, PSMD3, PSMD4, PSMD5, PSMD6, PSMD7, PSMD8, PTEN, PTK2B, PTPRJ, PTPRO, PXN, RAC2, RAE1, RALA, RAN, RAP1A, RARG, RASGRP1, RBBP8, RBM8A, RELA, RGS9, RHBG, RIPK1, RNF25, RNF6, RORA, RPL18, RPS28, RPS4Y1, RPS5, RPS6KA1, RPS6KA2, RPS6KA3, RUVBL2, RXRB, RXRG, S100A12, SCARB1, SCIN, SCP2, SERPINE1, SERPINF2, SGMS2, SGPL1, SH2B1, SH3BP2, SH3GL2, SHC1, SHC4, SHH, SHMT1, SIK1, SLC12A7, SLC16A8, SLC1A3, SLC25A1, SLC25A3, SLC35B2, SLC39A4, SLC39A6, SLC5A1, SLC6A19, SLC6A20, SLC7A7, SMARCD3, SMN1, SMPD2, SMYD1, SNRPD3, SNX9, SOCS1, SOCS3, SOS1, SPP1, SREBF1, SRF, SRP19, SRSF2, SRSF5, SRSF9, ST3GAL2, ST3GAL4, ST3GAL6, ST8SIA6, STAG1, STAT1, STAT5B, STMN1, STOM, STT3B, STX11, SULT1A1, SYK, TAF11, TBCE, TBK1, TBL1X, TCF4, TFPI, TGS1, THBS1, TIMP2, TIMP4, TLR1, TNF, TNIK, TNXB, TP53, TPM1, TPP1, TPTE2, TRAF2, TRIM25, TXN, TYMS, UBE2D2, UBE2K, UBE2M, UBE2N, UBTF, UCP2, UGT1A7, UGT1A8, UGT2B10, UGT2B11, UGT2B4, UQCR10, UQCR11, UROD, VPS36, VTI1B, WASL, WNT1, WNT2, WNT8A, XPA, YES1, YWHAH, ZMIZ1

Column: 41467_2024_48953_MOESM6_ESM.xlsx-Table_S3-5-Unnamed_29
Genes (533): AADAT, ABCG1, ACADL, ACAT2, ACSS1, ACTB, ADA, ADCY10, ADCY2, ADCY3, ADCY6, ADCY7, ADCY8, ADCY9, ADRA1D, ADRB3, AFDN, AGPAT1, AGPAT2, AKAP9, AKT1, AKT2, AKT3, ALDH1B1, ALG5, ALOX12B, AMER1, AP1M2, AP2M1, AP3M1, APH1A, APIP, ARAF, ARHGAP17, ARHGEF16, ARHGEF17, ARHGEF25, ARPC5L, ARSD, ATG3, ATP1A3, ATP1A4, ATP2A1, ATP5PF, ATP6V0C, ATP6V1C2, ATP6V1G3, B9D2, BMAL1, BMI1, BMP10, BRCA2, C9, CACNG4, CALML5, CAPN2, CAPNS2, CARS1, CASP3, CASP6, CASP7, CASP8, CASP9, CBL, CBLB, CBLC, CBS, CCND1, CCND2, CCR7, CD19, CD3D, CD3G, CD4, CD40, CDC27, CDC45, CDH1, CDH2, CDH24, CDH9, CDKN1B, CELA2B, CERS5, CHD3, CHEK1, CHP1, CHST11, CHST12, CHUK, CLDN22, CLTC, CNR1, COL10A1, COL12A1, COL18A1, COL4A6, COL7A1, COL9A2, COMT, COX7A2L, COX8C, CPT2, CREB1, CREB3L2, CREB3L4, CREBBP, CSF1, CSF2, CSK, CTDSP2, CTNNB1, CTSD, CTSG, CXCL2, CXCL8, CYP11A1, CYP2D6, CYP3A5, CYP4F2, CYP4F8, CYTH2, CYTH3, DGAT2, DGKZ, DLAT, DLX1, DPYSL3, DRD1, DUSP10, E2F1, E2F2, ECHS1, EGFR, EGR2, EHMT2, EIF3A, EIF3J, EIF4E, EIF4EBP1, EIF6, ELK1, ELN, ELOB, EP300, EPB41L1, ERBB3, ESRRG, EXOSC1, EXOSC10, EXOSC4, F2, FANCG, FAR2, FASLG, FBLIM1, FCGR3A, FCN2, FDFT1, FGA, FGF16, FGF20, FGF22, FGF23, FGF5, FGF6, FGG, FLT4, FOS, FOXA1, FOXC2, FOXO1, FOXO3, FPGS, FPR1, FRAT2, FTCD, FTH1, FZD2, FZD4, FZR1, GABRR2, GAS6, GBP1, GBP2, GDF5, GET3, GFER, GGT5, GJA8, GLS, GMPPB, GNA11, GNAI1, GNAQ, GNAS, GNAT2, GNAT3, GNB2, GNG10, GNG2, GNG4, GNG5, GNG8, GPAT2, GPC1, GPC3, GRB10, GRB2, GRK5, GRK6, GSK3B, GSTO1, GTF2B, GTF2E1, GTF3C3, GYS2, H2AC7, H2AX, H2BC1, H2BC12, H2BC26, H4C14, HDAC10, HDAC9, HES1, HK3, HLA-DOB, HLA-DQA2, HLA-E, HMGB1, HRAS, HSPB1, HTR2B, IFNA14, IFNA16, IFNA4, IFNB1, IFNG, IGFBP2, IKBKG, IL1RAP, IL2RG, IL4I1, IL5RA, IL9R, ILK, IQGAP2, IQGAP3, IQSEC3, ITGB1, ITGB3, ITPR1, JAK2, JAK3, JAM3, JUNB, KCNG4, KCNJ1, KIF2C, KIR2DL2, KIR2DS1, KIR2DS3, KLHL13, KPNA1, LAMC1, LAMC2, LBP, LCLAT1, LCMT1, LDHB, LDLR, LEF1, LIMS2, LMNA, LSM11, MAFA, MAGOH, MAML1, MAN1C1, MAP2K1, MAP2K2, MAP2K4, MAP3K5, MAP3K7, MAPK1, MAPK3, MAPK8, MAPKAP1, MATN2, MDC1, MED19, MEF2A, MKNK1, MPI, MT-ND4, MT1F, MYC, MYF6, MYH10, MYH11, MYH15, MYH6, MYLK, NCK2, NCKAP1L, NDRG2, NDUFB5, NEO1, NEU1, NFKB1, NGFR, NKX2-2, NMBR, NNT, NOD1, NOD2, NOLC1, NPFFR2, NR1I3, NRAS, NRIP1, NT5E, NTF4, NTN1, NTSR2, NUMBL, NUP160, NUP88, OR2J3, OR4N5, ORC1, OXCT2, PAK1, PAK2, PAK4, PAK5, PAK6, PALM2AKAP2, PATL1, PCSK2, PDE4C, PDE6A, PDIA4, PGK1, PHLDA2, PIAS1, PIGZ, PIK3CD, PIK3CG, PIK3R1, PIK3R2, PIK3R3, PIK3R5, PIP4K2C, PIP5K1A, PITX2, PLA2G4B, PLA2G5, PLAT, PLCE1, PLCG1, PLK1, PMAIP1, PNLIPRP2, PNOC, POLD3, POLE, POLR2A, POLR2K, POLR2L, PPP1CC, PPP2CA, PPP2CB, PPP3CB, PPP3CC, PRCP, PRKAA1, PRKACB, PRKAG1, PRKAG3, PRKAR1B, PRKAR2A, PRKAR2B, PRKCD, PRKCE, PRKCG, PRKCH, PRKCI, PRKCQ, PRKG1, PRKX, PRL, PRRT2, PSEN1, PSMB10, PSMB11, PSMD3, PSMD4, PSMD5, PSMD6, PSMD7, PSMD8, PSPN, PTGIS, PTP4A1, PTPN21, PTPRN, PXN, RAB7A, RABGEF1, RAC1, RACGAP1, RAD9B, RAP1A, RAP1B, RARG, RBBP4, RBBP8, RBM8A, RFK, RIPK1, RNF4, ROCK2, RPL11, RPL14, RPS27A, RPS6KA1, RPS6KA2, RPS6KA5, RRN3, RUSC1, RXRA, S100A10, S1PR3, SACM1L, SDC3, SELE, SERPINE1, SERPINF2, SF3B5, SGK1, SGMS1, SH2B3, SHB, SHC1, SHC2, SKA1, SKP2, SLC16A3, SLC18A1, SLC25A4, SLC2A4, SLC34A3, SLC38A1, SLC39A8, SLC3A1, SLC5A6, SLC6A1, SLC6A2, SLC7A3, SLC7A8, SMPD2, SNRPD1, SNRPD2, SNRPG, SOCS1, SOCS3, SOCS7, SOD3, SPTLC2, SRSF2, SRSF9, ST3GAL1, ST3GAL3, ST6GAL1, STAG2, STAT5B, STK39, STT3A, STX6, SYK, TAF12, TANK, TATDN2, TBCD, TBX21, TCF7L2, TERT, TEX12, TGFA, THBD, TIAM1, TIMP1, TIMP4, TJP2, TLN1, TNC, TNF, TP53, TRAF1, TRAF2, TRB, TRD, TREM2, TUBB3, TXLNG, TYMS, UBB, UBE2D1, UBE2D3, UBE2D4, UBE2M, UBE2N, UBE2U, UCK1, UGT2A2, UGT2B7, VAMP5, VIPR1, VPS28, VPS37B, WNT10B, WNT11, WNT3, WNT6, WNT8A, WWTR1, XAB2, XPC, XYLB, YWHAH, ZNF268

Column: 41467_2024_48953_MOESM6_ESM.xlsx-Table_S3-5-Unnamed_30
Genes (531): AAAS, ABCG4, ACADVL, ACER3, ACSS2, ACTB, ACTR1A, ADCY2, ADCY3, ADCY6, ADCY7, ADCY8, ADCY9, ADH6, AGPAT2, AHCTF1, AKT1, AKT2, AKT3, ALDH2, ALG10B, ALLC, AMY2A, AOX1, AP2S1, APOB, AQP4, ARAF, ARHGAP9, ARHGEF12, ASAP2, ATF2, ATF3, ATIC, ATP1A1, ATP1A2, ATP1A3, ATP6AP2, ATP6V0A2, ATP6V0B, AVPR1A, B2M, BACH1, BARD1, BCL2L11, BLNK, BMAL1, BMAL2, BMF, BORCS8-MEF2B, BRCA2, C1QBP, CALCA, CAMK2B, CAPN7, CASP1, CASP10, CASP3, CASP7, CASP8, CBS, CCL5, CCND1, CCND2, CCND3, CCNH, CCR6, CCT5, CD19, CD3E, CD40LG, CD86, CDC27, CDC42, CDK1, CELSR2, CENPO, CERS6, CETP, CHEK1, CHEK2, CHST11, CHST13, CHUK, CLDN1, CLTB, CLTC, CNGA1, CNOT6L, COL27A1, COL6A5, COL9A2, COMP, COX6A2, CPA1, CPT1A, CPT2, CREB3L3, CREBBP, CREM, CRKL, CSF2RB, CSN2, CSNK1D, CSRP2, CTNNA1, CTNNB1, CXCL8, CYBA, CYP26B1, CYP2C19, CYP4F3, CYTH1, CYTH4, DAG1, DEFB4A, DHFR, DNER, DPYSL2, DPYSL4, DRD2, DTX1, DVL1, E2F1, E2F3, EFNA5, EGFR, EGR1, EGR3, EGR4, EIF3J, EIF3K, ELOC, ERBB2, ERCC1, EXOSC3, EXOSC6, F2R, FASLG, FCGR3B, FGF16, FGF6, FGF7, FIG4, FLT4, FOXC1, FOXO3, FYN, GABARAPL2, GABRR1, GADD45A, GATA6, GBP1, GGT7, GJA9, GNA11, GNAI1, GNAQ, GNAZ, GNG10, GNG2, GNG3, GNG4, GNG7, GNG8, GNGT1, GNGT2, GNPNAT1, GPC6, GRIA4, GRK5, GSK3A, GSK3B, GSTK1, GTF2E2, GTF2H1, GTF3C4, GTF3C5, H1-3, H2AC4, H2AC6, H2AC8, H2BC11, H2BC26, HADH, HBG2, HGF, HK2, HLA-DMB, HLA-DOA, HLA-DQA2, HLA-DRB1, HLA-DRB4, HMGCL, HMOX1, HOXA9, HRAS, HSD11B1, HSP90B1, HSPB1, HTR6, ID2, IDI1, IFNA1, IFNA17, IGF1, IKBKB, IKBKE, IKBKG, IL17RB, IL1RN, IL23R, ILK, IMPDH1, INPP4B, INPP5K, INSR, IQSEC2, IRS2, ITGA2B, ITGA6, ITPR1, ITPR2, JAK1, JAK2, JAM2, JAM3, KALRN, KCNC1, KCNJ2, KCNMB1, KDM1A, KDR, KDSR, KIF5B, KIR2DL1, KIR2DL3, KLK4, KMO, KNG1, KPNA3, KPNA4, KPNA5, LAMC3, LCAT, LCMT2, LDHA, LDLR, LECT2, LGMN, LMNA, LPAR2, LPCAT1, LSM2, MAML1, MAN1A2, MANBA, MAP2K1, MAP2K2, MAP2K3, MAP2K4, MAP2K5, MAP2K6, MAP2K7, MAP3K5, MAP3K7, MAP3K8, MAPK1, MAPK3, MBOAT1, MCM8, MDK, MDM2, ME1, MED18, MEF2D, MET, MKNK2, MPL, MT-ND2, MT-ND3, MTDH, MTFMT, MTHFR, MTOR, MUC4, MUC6, MYC, MYH11, MYH8, MYL12B, NBN, NCK1, NCK2, NCSTN, NDRG1, NDUFB10, NDUFV3, NEDD8, NEU2, NFKB1, NGFR, NID1, NOD2, NOS2, NOS3, NPAS2, NR0B1, NR1I3, NR2C2AP, NR2E1, NR2F2, NR3C1, NR4A1, NRAS, NRF1, NRIP1, NT5C, NT5C2, NTF3, NTHL1, NUP107, NUP160, NUP188, NUP205, NXF1, OAZ1, OGDHL, OMG, OR2J3, OR4N4, ORC1, ORC4, OXTR, PAK1, PAK2, PAK3, PARD6A, PARD6B, PCBP2, PCK2, PDGFB, PDPK1, PEX11G, PFKM, PIGY, PIK3CG, PIK3R2, PIK3R3, PIK3R4, PIK3R5, PIM1, PIP5K1C, PKIG, PKM, PLA2G12B, PLA2G6, PLAU, PLAUR, PLCE1, PLCG1, PLCZ1, PLD1, PLD2, PLG, PLOD3, POLD1, POLD4, POLR1A, POLR2A, POLR2B, POLR2C, POLR2L, PPARGC1A, PPAT, PPP1CC, PPP2R1B, PPP3CA, PPP3CC, PRDM1, PRF1, PRKAA1, PRKACA, PRKACB, PRKAR1A, PRKAR2A, PRKAR2B, PRKCB, PRKCD, PRKCE, PRKCG, PRKCH, PRKX, PRMT1, PRNP, PROK1, PRSS3, PSEN2, PSMB10, PSMB11, PSMD1, PSMD2, PSMD3, PSMD4, PSMD5, PSMD6, PSMD8, PSMD9, PTEN, PTGDR, PTGDS, PTGES, PTGFR, PTGIS, PTK2B, PTPA, PTPRM, RAB11A, RAC1, RAE1, RAF1, RALA, RALGDS, RAP1A, RAP1B, RASGRP1, RDH11, RELA, RET, RHEB, RIGI, ROBO1, ROCK1, RPL10, RPL15, RPL41, RPS2, RPS6KA1, RPS6KA3, RRAS, RXRB, RXRG, SAR1B, SCG3, SDC4, SEC11A, SEMG1, SERPINA1, SF3B6, SH2B2, SHC2, SLC11A2, SLC17A1, SLC18A2, SLC1A3, SLC1A4, SLC1A6, SLC2A4, SLC38A4, SLC39A3, SLC6A19, SLC6A3, SLC7A9, SLC9A1, SLCO1B1, SMAD1, SMAD3, SMAD7, SMC4, SMN2, SMPD1, SNF8, SNRPC, SPOCK1, SREBF1, SRMS, SRR, SRSF2, SRSF6, ST3GAL2, ST3GAL4, ST8SIA3, STAG3, STARD13, STAT3, STAT5A, STAT5B, STAT6, STON1, STX12, STX7, SYNGAP1, TAS2R1, TBCC, TCF7L1, TDP1, TERF1, THBS3, TIMM44, TIMP2, TINF2, TJP1, TMOD1, TNF, TNFRSF13C, TNFSF12, TOP3A, TPD52, TPSAB1, TRA, TRPC6, TSHR, UBE2D1, UBE2D2, UBE2L6, UBE2N, UBE2O, UGT1A7, UGT2B10, UGT2B15, VHL, VTI1A, WNT1, WNT10A, WNT10B, WNT4, XIAP, YWHAE, YWHAQ, YY1, ZNF267

Column: 41467_2024_48953_MOESM6_ESM.xlsx-Table_S3-5-Unnamed_31
Genes (511): A2M, ABCC1, ABHD5, ACADS, ACSS1, ACTB, ADCY2, ADCY5, ADCY6, ADCY7, ADCY8, ADCYAP1R1, ADH7, ADRA1B, ADRB2, AGPAT1, AKAP5, AKT1, AKT2, AKT3, ALDH3A2, AMY2B, AP2M1, AP2S1, APP, AQP5, ARAF, ARHGAP35, ARHGDIG, ARHGEF18, ARPC5, ARPC5L, ARR3, ARRB1, ASAH1, ASAP2, ASL, ATF2, ATP1A2, ATP2C2, ATP6AP1, ATP6V0A4, ATP6V0B, ATP6V0D1, ATP6V0E2, ATP6V1F, ATP9B, AVPR1B, B4GALT3, BCL11A, BCS1L, BID, BIRC3, BLM, BMAL1, BMP10, BSG, BTK, BTRC, C1QBP, C3, CALM3, CALML3, CALML5, CAMK2B, CAPN8, CAPNS2, CASP10, CASP6, CASP9, CBL, CBLB, CBR1, CCL19, CCL2, CCL5, CCND1, CCNH, CCR5, CD24, CD36, CD3D, CD40, CD81, CDH1, CDH2, CDH5, CDH8, CEBPB, CEBPD, CENPA, CEP97, CHRD, CHST10, CHST9, CHUK, CIITA, CITED1, CLASP2, CLDN20, CLTA, CNOT6L, COL10A1, COL25A1, COL2A1, COL9A1, COL9A3, COX6A1, CPT1A, CREBBP, CRKL, CRTC1, CSF1, CSN2, CSNK1D, CTNNA1, CUL1, CXCL1, CXCR4, CYP3A4, CYP3A7, CYP4B1, CYP4F12, CYP4F2, DAG1, DBP, DDB1, DFFB, DHX9, DIDO1, DRD4, DSP, E2F1, E2F2, E2F3, EDEM3, EEF2, EGFR, EGR1, EGR2, EIF3H, ELANE, ELAVL1, ELOA, EPS8, ERCC6L, EXOSC2, EXTL3, EZH2, FADD, FASLG, FGD1, FGF19, FGF23, FGF7, FGF8, FHIT, FLNA, FOS, FOXO1, FOXO4, FRAT1, FZD1, FZD2, FZD3, GADD45A, GADD45B, GALNT9, GATA2, GBP3, GDA, GGT7, GIT1, GLS, GMDS, GNA13, GNAI2, GNAS, GNB5, GNG2, GNG3, GNG5, GNG7, GNGT1, GNGT2, GOT2, GPC5, GPR61, GRAP2, GRIN2B, GRK7, GTF2B, GTF2E1, H2AC12, H2AC4, H2AC7, H2AC8, H2AZ1, H2BC14, HAS1, HES1, HES6, HEXB, HLA-DPA1, HLA-DQA1, HLA-DQA2, HLA-DRB1, HLA-DRB3, HLA-DRB5, HLA-F, HLA-G, HSD11B1, HSD17B3, HSPA1B, HSPB1, ID4, IFNA14, IFNA16, IFNA17, IFNA21, IFNB1, IGF1, IGF2R, IGFBP3, IL17RD, IL20RB, IL22RA2, IL4I1, INPP4B, INPP5D, INPPL1, INS, INSR, IRAK1, ITGAM, ITGAV, JAG1, JAK3, KCNC2, KCNJ3, KCNMB2, KCNQ1, KDR, KIF20A, KIR2DL4, KIR2DS2, KPNA4, LAMA1, LAMC1, LCLAT1, LDHA, LPAR3, LRP6, LSM1, LSM10, MAGOH, MAP2K1, MAP2K2, MAP2K3, MAP2K4, MAP2K6, MAP2K7, MAP3K7, MAP4K4, MAPK1, MAPK3, MAPK7, MAPK8, MAT2B, MCF2L, MCM10, MED13, MEF2D, MGAT2, MINPP1, MLYCD, MNAT1, MST1R, MT-ND6, MTA1, MTA2, MTHFR, MYC, MYH11, MYH13, MYOM1, NANP, NAT2, NCF2, NCSTN, NDUFB4, NDUFV2, NEDD4L, NFIX, NFKB1, NFKB2, NHERF1, NKX2-5, NLRC4, NMNAT3, NPFFR1, NR1D2, NRAS, NRBF2, NT5M, NTN4, NUP205, NUP85, NUP88, OR14J1, OR2J2, OR4N4, ORC2, ORC3, PAG1, PAK1, PAK6, PAOX, PARD6A, PCK1, PCK2, PCSK1, PDE4B, PDGFA, PDK4, PDPK1, PERP, PFKL, PFN1, PGM3, PHKG2, PIK3CB, PIK3CD, PIK3R1, PIK3R2, PIK3R3, PIK3R6, PIP4K2B, PIPOX, PLA2G4A, PLA2G4E, PLAU, PLCE1, PLCG1, PLD2, PLOD2, PNP, POLD1, POLD2, POLE, POLR1B, POLR2C, POLR3K, PPARA, PPARGC1B, PPP3CA, PPP3CB, PPP3CC, PRDM15, PRKACA, PRKACB, PRKACG, PRKAR2A, PRKCA, PRKCB, PRKCD, PRKCE, PRKCG, PRKCI, PRKCZ, PRKN, PRPH, PRSS2, PSMB10, PSMC3IP, PSMD1, PSMD3, PSMD4, PSMD5, PSMD6, PSMD7, PSMD9, PTK2, PTK2B, PTPA, PTPRN, PXN, RAC2, RACGAP1, RAE1, RAP1A, RAP1B, RASGRP2, RBBP4, RCHY1, RELA, RHBG, RICTOR, RILP, RIPK2, RNF6, ROCK1, ROCK2, RORC, RPA2, RPL13, RPL17, RPL35A, RPN1, RPS5, RPS6KA5, RPS6KC1, RPTOR, RRAS, RRM2, RUVBL1, RXRB, RXRG, S100A11, SAA1, SDC4, SEC61G, SEH1L, SERPINE1, SFN, SGPP2, SH2B1, SH2D1A, SKIC3, SLC15A3, SLC25A20, SLC2A5, SLC35C1, SLC38A3, SLC3A2, SLC6A4, SLCO2B1, SMOX, SMPD1, SNRPD1, SOCS1, SOCS2, SOCS3, SOD1, SPI1, SPTAN1, SPTLC3, SRC, SRPX2, SRSF7, ST3GAL2, ST3GAL3, ST3GAL4, ST8SIA4, STAM, STAT3, STAT5A, STAT5B, STAT6, STX11, TAB2, TAF10, TARS3, TAS2R4, TBCB, TBL1X, TDG, TERF2, TERT, TESK1, TEX12, TFB1M, TFPI, THBD, THBS1, TIMP2, TNF, TNFRSF11B, TNFRSF13B, TNNC1, TRAF2, TRD, TRIM24, TRIM25, TRIO, TWIST1, U2AF2, UACA, UBA1, UBB, UBE2D2, UBE2K, UGT1A1, UGT1A6, UGT2A3, UGT2B11, VPS37C, VPS37D, VTN, VWF, WASF1, WNT10A, WNT6, XCR1, XPO1, XRCC5, YAP1, YKT6, YWHAB, YWHAG, YWHAQ

Column: 41467_2024_48953_MOESM6_ESM.xlsx-Table_S3-5-Unnamed_32
Genes (484): A2M, AARS2, ABCA1, ABCA7, ABCG5, ABLIM1, ABR, ACADVL, ACAP1, ACAT2, ACER2, ACSS1, ACSS2, ACTG1, ADCY4, ADCY6, ADCY7, ADCY8, ADCY9, ADH4, ADRA1A, ADRA1B, ADRB2, AKT1, AKT2, AKT3, ALAS1, ALDH7A1, ALG6, AP2S1, APBB1, APH1B, AQP2, ARAF, AREG, ARG1, ARHGEF1, ARHGEF12, ARHGEF17, ARPC5, ARSB, ARSI, ASAP1, ASAP3, ATF4, ATP1A1, ATP2C1, ATP6AP1, ATP6V1E2, ATP9A, AWAT2, B2M, BGN, BLK, BMPR1A, BRCA1, BTRC, CABLES1, CAMK2G, CAPN5, CAPN9, CASP4, CASP6, CASP7, CASP9, CBLB, CCL5, CCN2, CCNC, CCND1, CCND2, CCNO, CCR4, CD36, CD84, CDC26, CDC42, CDH1, CDH7, CDK11B, CEL, CELSR3, CENPA, CENPB, CENPP, CHEK2, CHP2, CHRNA9, CHUK, CISH, CLTA, CNTRL, COL10A1, COL22A1, COL23A1, COL9A3, COX7A2L, CR1, CRAT, CREB3L1, CREBBP, CRKL, CRTC2, CSF2, CSNK1E, CTNNB1, CTNND1, CTPS2, CTSS, CXCL2, CXCL8, CYB5R3, CYBB, CYP1B1, CYP2C18, CYP2D6, CYP4F11, CYP4F3, CYP51A1, CYP7A1, DAG1, DEFB103A, DFFB, DGAT1, DHFR, DLAT, DNAJC19, DPAGT1, DPYSL2, DVL1, E2F1, E2F2, E2F4, ECHS1, EGFR, EGR1, EHD1, EIF4E, EIF4G1, ELK4, EP300, ERBB2, ERBB4, ERCC2, ERCC4, EXOSC1, EXOSC5, EXOSC8, F2R, FADD, FASN, FGA, FGF19, FGF22, FGF9, FGFR1, FGFR2, FGR, FOS, FOXO3, FRAT1, FYN, FZD1, FZD2, FZD6, GABARAPL1, GABPB1, GATA4, GBP2, GFRA2, GGT7, GJA1, GLUL, GMPPA, GNAS, GNB4, GNG2, GNG3, GNG4, GNG5, GNG7, GNG8, GNGT1, GPC4, GRAP2, GRIA4, GRK7, GSK3B, GTF2E1, GTF2E2, GTF3C5, GXYLT2, H2AC11, H2AC14, H2AC20, H2AC6, H2AC7, H2BC13, H2BC15, H2BC9, HCK, HDAC7, HELZ2, HES1, HES5, HIF1A, HK1, HLA-C, HLA-DOA, HLA-DPA1, HLA-DPB1, HLA-DQA1, HLA-E, HMGB1, HMOX2, HNF4A, HRAS, HRG, HSD17B12, ICA1, IFNA13, IGF1, IGF1R, IKBKG, IL12B, IL18RAP, IL22RA1, ILK, IMPDH2, INPP4A, IQGAP1, IRAK2, IRS1, IRS4, ITPR3, JAKMIP1, KCNA1, KCNH2, KCNJ4, KCNMB3, KIF13B, KIF23, KIR2DL2, KIR2DS4, KIZ, KLF10, KLF15, KMO, LAMA1, LAMC1, LAMC2, LBP, LCLAT1, LEF1, LSM11, LSM6, MAN2A1, MAP2K1, MAP2K2, MAP2K3, MAP2K5, MAP2K6, MAP3K5, MAP3K7, MAP3K8, MAP3K9, MAPK1, MAPK3, MAPK8, MAT2B, MC1R, MCEE, MED12, MEF2A, MEF2C, MEF2D, MLST8, MND1, MPZ, MS4A1, MT-ND1, MT-ND5, MTA1, MTHFD1L, MTMR6, MUC7, MYC, MYD88, MYH10, MYL12A, MYO5B, NAPSA, NDUFV1, NFKB1, NFKB2, NHERF2, NKX6-1, NOTCH1, NPFFR2, NR1H3, NR2F6, NR3C1, NRAS, NRIP1, NT5E, NTF3, NTRK2, NUP85, NXF1, OR2J1, OR2J2, OR7A10, ORC3, ORC6, OSBP, OSBPL1A, P2RY1, PAK1, PAK2, PATL1, PCK1, PDCD10, PDE4A, PDK4, PEPD, PGK1, PHGDH, PIAS4, PIGR, PIK3CA, PIK3CG, PIK3R1, PIK3R2, PIK3R3, PIP5K1B, PIP5K1C, PLA2G7, PLCB4, PLCG1, PLCG2, PLD1, PLG, PLK2, POLD1, POLD2, POLD3, POLR2D, PPARGC1A, PPBP, PPIB, PPP2CB, PPP3CA, PPP3CB, PRKAA1, PRKACA, PRKAG1, PRKCA, PRKCB, PRKCD, PRKCE, PRKCG, PRKCH, PRKCI, PRKCZ, PRKX, PRRT2, PRUNE1, PSEN1, PSIP1, PSMB11, PSMD1, PSMD2, PSMD4, PSMD6, PSMD7, PSMD8, PTGDS, PTPN20, PTPN22, PUM1, PVR, PYCARD, PYGB, RAB23, RAB5A, RAC1, RAD21, RAG1, RAP1A, RASGRP1, RBBP4, RELA, RICTOR, RIPK1, RIPK2, ROCK2, RPL11, RPL12, RPL14, RPL23A, RPN1, RPS27A, RPS3, RPS6KA2, RPS6KB2, RRBP1, RUVBL2, RXFP3, RXRA, S100A10, SAR1B, SEC61B, SERPINE1, SERPINF2, SF3B5, SGPP1, SH3RF1, SHTN1, SIAH1, SLC18A1, SLC1A5, SLC1A7, SLC25A11, SLC38A5, SLC6A18, SLCO1B3, SMARCC1, SMC2, SMC3, SNCG, SNRPD3, SNRPE, SNUPN, SOD1, SPP1, SQSTM1, SRD5A1, SREBF1, SREBF2, SRF, SRGAP1, SRSF1, SRSF7, SSH1, SSRP1, ST3GAL3, ST3GAL4, ST3GAL6, STAT1, STAT5A, STAT6, STX5, SYT5, TAB1, TAGLN, TAS2R3, TBC1D8B, TBCA, TERF1, TFRC, THY1, TIMP3, TK1, TNC, TNF, TNFSF10, TNNC2, TRAF1, TRG, TUSC3, U2AF1, UBE2D3, UCP2, UGP2, UGT1A5, UGT2B10, UGT2B15, UQCR11, WNT1, XRCC6, YWHAB, YWHAH, ZCCHC12, ZNF266

Column: 41467_2024_48953_MOESM6_ESM.xlsx-Table_S3-5-Unnamed_33
Genes (479): ABAT, ABCD1, ABCG2, ABLIM2, ACADSB, ACER1, ACER3, ADCY1, ADCY2, ADCY3, ADCY4, ADCY7, ADCY9, ADH4, ADIPOQ, ADSS2, AGER, AGPAT2, AKT1, AKT2, AKT3, ALG3, APH1A, ARG2, ARHGAP45, ARHGDIB, ARHGEF11, ARHGEF28, ARR3, ARSJ, ATF1, ATF3, ATIC, ATP12A, ATP1A1, ATP1A2, ATP4B, ATP5PF, ATP6V1C1, ATP8B4, AUH, AURKC, B3GALT6, B4GALT1, BCL2L10, BCL2L11, BECN2, BMPR1A, BMPR1B, BNIP1, BORCS8-MEF2B, BTRC, CAB39, CALM1, CAPNS1, CARD11, CASP7, CASP9, CBLC, CCKBR, CCL17, CCN1, CCNA1, CCND1, CCR3, CD40LG, CD80, CDH1, CDK11A, CDKN1A, CENPQ, CERT1, CFL1, CFL2, CHEK1, CHEK2, CHP1, CHP2, CHRNE, CHST1, CHST11, CHST7, CHUK, CIITA, CNR1, COASY, COL16A1, COL6A6, COL9A3, COX17, COX8A, CREB1, CREB3L1, CREBBP, CRKL, CSE1L, CSF2, CTNNB1, CTPS1, CTSL, CUL7, CXCL1, CXCL9, CYBA, CYP27B1, CYP4F2, CYP4F8, DAZAP2, DEFB129, DFFA, DLL1, DNASE2B, DVL1, DVL2, E2F1, E2F2, E2F3, E2F5, EGFR, EGR1, EGR2, EHD1, EHD2, EIF2S3, EIF3I, ELL2, ELOB, EMD, EPHB2, ERBB2, ERCC5, ESR1, ESRRA, F2, F2RL2, FASLG, FBXO45, FBXO5, FBXO8, FCER2, FGA, FGF10, FGF18, FGF19, FGF8, FGFR1, FGR, FLVCR1, FOXF1, FOXG1, FOXM1, FPGT, FPR3, FRAT2, FYN, FZD3, FZD4, FZD5, GATA1, GBP3, GFRA1, GNA11, GNAI3, GNAT3, GNG11, GNG2, GNG3, GNG7, GNG8, GNGT1, GNGT2, GRAP2, GSK3B, GTF2E2, GTF2H2, GTF3C1, GXYLT1, H2AC4, H2AC6, H2AX, HADH, HAS3, HDAC9, HDC, HES1, HES5, HGF, HIBCH, HIF1A, HLA-A, HLA-DOB, HLA-DQA1, HLA-DRB1, HLA-F, HMMR, HMOX2, HRAS, HRH3, HTR4, IFI30, IFNA14, IFNA16, IFNA17, IGFBP2, IKBKB, IKBKE, IL12A, IL12B, IL12RB2, IL2RG, IL4I1, INHBA, INPP4A, INPP5D, IRAK3, IRS1, IRS2, ITPA, KALRN, KCNC3, KCNN1, KDELR3, KDR, KEAP1, KIR2DL3, KMT5B, KNL1, KPNA1, LAMC2, LAMC3, LCK, LMNA, LRAT, LRP1, LSM10, LSM2, LSM5, LTF, MAGOH, MAP2K1, MAP2K2, MAP2K3, MAP2K4, MAP2K5, MAP2K6, MAP3K5, MAP3K7, MAP3K8, MAP4K1, MAPK1, MAPK3, MAT2A, MATN3, MDC1, MDH1, MDH2, MGAT3, MPO, MT-ND4, MTA1, MTHFR, MTMR7, MTTP, MUC6, MUSK, MYC, MYD88, MYH11, MYL11, NABP1, NANS, NAT1, NCAM2, NCF4, NCK1, NCK2, NCSTN, NDRG1, NDUFB3, NDUFV3, NEFL, NEUROD1, NFKB2, NPC1L1, NR0B1, NR2C2, NR2F1, NR3C1, NRAS, NTF4, NTNG1, NTRK3, NUP160, NUP188, NUP43, NUP88, OIP5, OR1G1, OR2J1, OR5P3, ORC1, ORC5, OXTR, PAK1, PAK2, PARD3, PARD6A, PCK1, PCK2, PCOLCE, PDE4C, PDE8B, PDK1, PF4V1, PGF, PHKG1, PIK3CG, PIK3R1, PIK3R2, PIK3R3, PIP5K1C, PITX2, PLA2G4A, PLA2G4E, PLCE1, PLCG1, PLD1, PLD2, PLK1, PLPP1, POLD2, POLD3, POLR1C, POLR2E, PPARA, PPBP, PPP1CC, PPP2CA, PPP3CB, PPP3CC, PPP3R1, PREX2, PRKACA, PRKACB, PRKACG, PRKAR2B, PRKCA, PRKCB, PRKCD, PRKCE, PRKCH, PRKCI, PRKCQ, PRKCZ, PROKR2, PSMD1, PSMD2, PSMD3, PSMD4, PSMD5, PSMD6, PSMD8, PSMD9, PSME4, PSPH, PTEN, PTGS2, PTK2, PTK6, PTPMT1, PTPN23, PVR, PXN, RAB11A, RAB27A, RAB5B, RAC1, RAE1, RANBP2, RAP1A, RASSF1, RBM8A, RELB, RGS22, RIPK1, RNF5, RPA3, RPL19, RPL41, RPN2, RPS2, RPS27A, RPS6KB1, RPS6KB2, RRAS, RRM1, RXFP4, RXRA, RXRG, S1PR1, SAP18, SCAP, SF3B6, SH2D1B, SKA2, SLC11A1, SLC16A3, SLC16A8, SLC1A6, SLC25A10, SLC27A2, SLC32A1, SLC7A1, SNCA, SNRPB, SNRPD2, SNRPE, SOCS3, SOD2, SORBS1, SORT1, SPP1, SRF, SRPRA, ST3GAL4, STAT1, STAT3, STIP1, SULT2A1, SYCE2, TAF1L, TALDO1, TAS2R5, TBL1X, TCF7L2, TEK, TERF2, TFRC, TGIF1, TIMM10B, TIMP1, TLR10, TMED2, TNC, TNF, TNFRSF6B, TNFSF15, TNK2, TPR, TPT1, TRAF1, TTN, TUBA3C, TUBB4B, UBC, UBE2E1, UBE2L3, UBE2M, UBE3A, UGT1A1, UGT2A2, UGT2B15, UGT2B17, UGT2B28, UPP2, VAMP4, VARS1, VPS37A, WARS2, WASF1, WASF2, WNT11, WNT2, WWP1, XRCC4, YWHAE, YWHAZ, ZMYM2, ZNF18

Column: 41467_2024_48953_MOESM6_ESM.xlsx-Table_S3-5-Unnamed_34
Genes (476): ABCA1, ABCA2, ABLIM3, ACAP1, ACE, ACER2, ACP1, ACSS1, ACTB, ACTC1, ADAM10, ADAR, ADCY2, ADCY3, ADCY5, ADCY6, ADCY8, ADCY9, ADH5, ADRA1A, ADRA1D, AEN, AGPAT3, AGRN, AKT1, AKT2, AKT3, ALDH3A2, ALG1, ALOX15B, AP2S1, APOL3, APP, AR, ARFIP2, ARHGAP12, ARHGDIA, ARHGDIG, ARHGEF11, ARSG, ASIC2, ATF5, ATG5, ATG7, ATP4A, ATP5MG, ATP6V0D2, ATP6V1F, ATP6V1H, ATP7B, ATP8B3, AURKA, AURKB, B2M, B4GALT2, BBC3, BCAP31, BCL2L11, BCL2L14, BCR, BGLAP, BMPR1B, BMPR2, BTG1, C4BPB, CAPN1, CAPN2, CAPN6, CASP10, CASP3, CASP7, CASP8, CASP9, CBLB, CBLC, CCL2, CCN4, CCNA2, CCNB2, CCND1, CD22, CD2AP, CD3G, CDH1, CDK11B, CDKN2A, CEBPD, CENPU, CEP250, CFB, CFL1, CFTR, CH25H, CHST12, CHST14, CISH, CLDN3, CLP1, COL17A1, COL20A1, COPZ1, COX15, COX6A2, CREB1, CREBBP, CRK, CSF2RA, CSNK2A1, CTBP1, CXCL1, CYBA, CYP2B6, CYP4F11, CYP4F2, CYP4F3, CYP8B1, CYTH2, DAXX, DBT, DCN, DCTD, DECR1, DEFB128, DFFA, DGKA, DLAT, DPYSL2, DSP, E2F1, E2F2, E2F3, E2F5, EGFR, EGR3, EHD2, EHD3, EIF2S2, EIF3F, EIF4E1B, ELOB, ELOVL3, EN1, ENPP2, EPS15, ERCC2, ESR2, EXOSC7, EXOSC9, F2RL3, F7, FADS2, FBXO32, FCER1G, FGF10, FGF17, FGF8, FGF9, FGFR1, FGFR4, FOS, FOXO1, FOXO3, FYN, FZD1, FZD8, FZR1, GABRR3, GALNT9, GATA1, GATA6, GBE1, GBF1, GBP3, GBP5, GC, GFRA4, GHR, GMPPB, GNA13, GNG4, GNG5, GNG7, GOT1, GPAM, GPC3, GSTO2, GTF2H3, GZMB, H2AC20, H2AZ1, H2BC21, HGF, HGS, HIF1A, HIF1AN, HK3, HLA-A, HLA-B, HLA-DMB, HLA-DOA, HLA-DOB, HLA-DQA2, HLA-DRB4, HPRT1, HRAS, HRH2, HRH4, HSF2, HSP90B1, HSPD1, ICAM1, IDH1, IFI30, IFNGR1, IGF1, IGFBP5, IL12RB1, IL1RN, IL20RA, IL23R, IL36G, INPP4A, INPP5J, INPPL1, INS, INSR, IQGAP1, IQSEC1, IRAK1, IRS2, IRS4, ITGAV, ITPR1, JAG1, JAK3, JAM3, KCNA2, KCNMB4, KDR, KIR2DS5, KIT, KLC1, KMT5C, KNG1, KPNA2, LAMC1, LAMC2, LCK, LCLAT1, LDHA, LGMN, LPAR1, LPAR4, LPL, LSM1, LSM11, LSM4, MAD2L1, MAG, MAN1A1, MAP2K1, MAP2K2, MAP2K3, MAP2K5, MAP3K7, MAPDA, MAPK1, MAPK3, MAPK7, MAPK8, MCL1, MDH2, MED15, MEF2C, MEF2D, MIP, MKNK1, MT-ATP8, MT-ND3, MTHFS, MYC, MYH7B, MYLK, NAMPT, NBN, NDUFV2, NFKB1, NGFR, NHERF1, NKD1, NMBR, NOS3, NPPA, NR3C2, NR4A1, NRAS, NUAK1, NUP160, NUP43, NUP85, OMD, OMG, OR4N2, ORC4, P3H3, PAG1, PAK1, PAK2, PAK5, PARK7, PCK1, PDE4B, PDE8A, PDK1, PDPK1, PECAM1, PELP1, PEX11A, PGK1, PHKA2, PIK3R1, PIP5K1C, PKLR, PLA2G4B, PLA2G4C, PLA2G4E, PLAU, PLAUR, PLCB4, PLCG1, PLD2, PMM2, POLD3, POLR1D, POLR2A, POLR2F, PPARGC1A, PPP2R1B, PPP3CA, PPP3CB, PPP3CC, PREX1, PRF1, PRKACA, PRKACB, PRKAR2A, PRKCA, PRKCB, PRKCD, PRKCE, PRKCG, PRKCZ, PRKG2, PRMT5, PSEN2, PSMA6, PSMD1, PSMD2, PSMD3, PSMD4, PSMD5, PSMD7, PTGFR, PTPRK, PYCARD, RAB1A, RAC1, RAD17, RAG1, RAG2, RAP1A, RAP1B, RARS1, RBBP7, RDH12, RGS1, RGS20, RGS21, RGS22, RIMS1, RNF4, RORA, RPE65, RPL10, RPL17, RPL18, RPN2, RPRM, RPS21, RPS27, RPS27A, RPS4Y1, RPS6KA5, RPS6KB1, RPS6KB2, RXRA, RXRB, RXRG, S100A12, SELE, SF3B3, SH2B3, SHC1, SHH, SKIL, SLC11A1, SLC25A13, SLC25A16, SLC30A7, SLC34A2, SLC39A2, SLC6A15, SLC6A8, SLC7A11, SLK, SMC3, SNRPB, SNRPD3, SORBS3, SPP1, SPTAN1, SRSF2, SRSF9, ST8SIA2, STAT1, STAT2, STAT5A, STAT5B, STOM, STX4, SYCE1, SYNJ2, TAF1C, TAF5L, TAT, TCF7L1, TDG, TDO2, TEX15, TFDP1, THEM4, TINF2, TK2, TNC, TNFRSF11A, TNFSF13B, TOMM70, TRAF5, TRDMT1, TRIO, TUBB4A, TUBB4B, UAP1, UAP1L1, UBB, UBE2D3, UBE2D4, UBE2N, UGT1A1, UGT2B11, UPP1, VCL, VIPR1, VLDLR, VPS37D, WASF2, WNT10B, WNT11, WNT3, XCR1, XPA, XPO1, YAP1, YWHAB, YWHAH, ZFP36L1
